Gene lists read by software from the paper's tables and supplementary files (Rummagene). Names were converted to human gene symbols, whatever the organism studied; row order is not kept.

Genes (487): ABCC6, ACTR3B, ADAMTSL2, AGAP4, AGAP5, AGAP9, AKR1C1, AKR1C2, ALPG, AMY1A, AMY1B, AMY1C, AMY2A, ANAPC1, ANKRD11, ANKRD20A1, ANKRD36, ANKRD36C, ANXA8, ANXA8L1, AQP12A, AQP12B, AREG, ARHGEF35, ARHGEF5, ARL17A, ARL17B, ARSA, ASAH2, ASAH2B, ATAD3A, ATAD3B, ATAD3C, BET1L, BMP8A, BMP8B, BOP1, BRD9, BTNL3, BTNL8, C2orf78, C4A, C4B, CASTOR2, CCDC144A, CCDC74B, CCL3L1, CCL3L3, CCL4L1, CCL4L2, CCZ1, CCZ1B, CD177, CDK11A, CDK11B, CEL, CELA3A, CFC1, CFHR1, CFHR2, CGB2, CGB5, CGB8, CHRFAM7A, CHRNA7, CKMT1A, CKMT1B, CLEC18A, CLEC18B, CLEC18C, CNTNAP3, CNTNAP3B, CORO1A, CR1, CSH1, CSH2, CT45A1, CT45A3, CT45A6, CT47A1, CT47A6, CTAGE15, CTAGE4, CTAGE6, CTAGE8, CTAGE9, CTRB1, CTRB2, DEFB103B, DEFB104A, DEFB104B, DEFB105A, DEFB105B, DEFB106A, DEFB106B, DEFB107A, DEFB107B, DEFB130A, DEFB4B, DHX40, DMBT1, DMRTC1, DTX2, DUOX2, EIF3C, EIF3CL, F8A1, FAM120A, FAM153A, FAM156B, FAM25G, FAM86B1, FAM86B2, FCGBP, FCGR1A, FCGR2B, FCGR2C, FOXD4L3, FOXD4L5, FOXD4L6, FRG2, FRG2B, FRMPD2, GAGE1, GAGE10, GAGE12C, GAGE12D, GAGE12G, GAGE12I, GAGE13, GAGE2A, GAGE2B, GAGE2C, GAGE2D, GAGE2E, GCNA, GGTLC3, GOLGA6A, GOLGA6B, GOLGA6C, GOLGA6D, GOLGA6L1, GOLGA6L10, GOLGA6L4, GOLGA6L6, GOLGA8A, GOLGA8B, GOLGA8F, GOLGA8G, GOLGA8H, GOLGA8J, GOLGA8K, GOLGA8M, GOLGA8N, GOLGA8O, GOLGA8Q, GOLGA8R, GOLGA8S, GOLGA8T, GON4L, GPAT2, GPHRA, GPHRB, GPR42, GRAP, GRAPL, GSTM1, GSTT2, GSTT2B, GTF2H2, GTF2H2C, GTF2I, GTF2IRD2, GTF2IRD2B, H2AB1, H2BC18, HBA2, HBG1, HBG2, HBZ, HERC2, HGH1, HP, HRNR, HSPA1A, HSPA1B, HYDIN, IKBKG, IL20RB, IL9R, KCTD5, KIAA1671, KIR2DL1, KIR2DL3, KIR2DL4, KIR2DS4, KIR3DL1, KIR3DL2, KIR3DL3, KLRC2, KRT81, KRT86, LGALS7, LGALS7B, LGALS9, LGALS9B, LGALS9C, LILRB3, LIMS1, LIMS3, LOC102724197, LOC102724971, LPA, LRRC37A, LRRC37A2, LRRC37A3, M6PR, MAGEA9, MAGEA9B, MAGED4, MBD3L2, MBD3L3, MBD3L4, MBD3L5, MMP23B, MRC1, MSTO1, MTX1, MUC12, MUC8, NACC2, NAIP, NBPF1, NBPF10, NBPF11, NBPF12, NBPF14, NBPF15, NBPF20, NBPF3, NBPF4, NBPF6, NBPF8, NBPF9, NCF1, NEB, NOMO1, NOMO2, NOMO3, NOTCH2, NPEPPS, NPIPA1, NPIPA2, NPIPA3, NPIPA5, NPIPA7, NPIPA8, NPIPB11, NPIPB15, NPIPB3, NPIPB4, NPIPB5, NPIPB6, NPIPB7, NPIPB8, NPIPB9, NSF, NUTM2A, NUTM2B, NUTM2D, NUTM2E, NUTM2F, NXF2, NXF2B, OBP2A, OCLN, ODAD2, OPN1MW, OPN1MW2, OR2A1, OR2A4, OR2A42, OR2A7, OR2T29, OR2T35, OR2T5, OR4F17, OR4F21, OR4F5, OTOA, OXCT2, PABPC1L2A, PABPC1L2B, PARG, PCDH11Y, PCSK5, PCSK7, PDE4DIP, PDPK1, PDPR, PDXDC1, PDZK1, PGA3, PGA4, PGA5, PHC1, PIEZO2, PLA2G10, PLGLB1, PLGLB2, PMS2, PNMA6A, PNRC2, POLR2J, POLR2J2, POLR2J3, POM121, POM121C, POMZP3, POTEB, POTEB2, POTED, POTEE, POTEF, POTEG, POTEH, POTEI, POTEJ, POTEM, PPFIA1, PPIAL4A, PPIAL4D, PPIP5K1, PRAMEF10, PRAMEF13, PRAMEF14, PRAMEF15, PRAMEF17, PRAMEF18, PRAMEF19, PRAMEF20, PRAMEF22, PRAMEF26, PRAMEF5, PRAMEF6, PRAMEF7, PRB1, PRR20B, PTPN20, PTPRQ, RABL2A, RABL2B, RAET1L, RANBP2, RASA4, RASA4B, RCC1L, RFPL4AL1, RGPD1, RGPD2, RGPD3, RGPD4, RGPD5, RGPD6, RGPD8, RHOXF2, RHOXF2B, RIMBP3B, RIMBP3C, RLN1, RLN2, RNASE10, ROPN1B, RPS17, RSPH10B, RSPH10B2, RUMY1, RUMY2, RUMY4, SAFB, SAFB2, SCARB1, SCX, SERF1A, SERF1B, SERHL2, SIGLEC11, SIGLEC5, SLC35E2B, SLX1A, SLX1B, SMG1, SMN1, SMN2, SORD, SP140L, SPACA5, SPACA5B, SPAG11A, SPAG11B, SPANXA1, SPATA31A1, SPATA31A3, SPATA31A5, SPATA31A6, SPATA31A7, SPDYE1, SPDYE2, SPDYE2B, SPDYE3, SPIN2B, SRGAP2, SRSF10, SSX4, SSX4B, STAT5A, STRC, SULT1A3, SULT1A4, SYT3, TBC1D26, TBC1D28, TBC1D3, TBC1D3B, TBC1D3C, TBC1D3F, TBC1D3G, TBC1D3H, TCAF1, TCAF2, TCP11X1, TCP11X2, TEX28, THOC3, TIMM23, TIMM23B, TMEM185A, TMEM231, TMEM236, TMLHE, TNXB, TP53TG3D, TPSAB1, TPSB2, TRIM43, TRIM49, TRIM49C, TRIM49D1, TRIM64B, TRIM73, TRIM74, TTN, TUBB2B, UPK3BL1, USP17L11, USP17L13, USP17L17, USP17L18, USP17L22, USP17L23, USP17L5, USP18, VCX2, VCX3A, VCX3B, VKORC1L1, VWF, WASHC2A, WASHC2C, WHR1, ZDHHC11, ZDHHC11B, ZNF286A, ZNF320, ZNF322, ZNF605, ZNF658, ZNF705B, ZNF705D, ZNF717, ZNF799, ZNF813, ZNG1A, ZNG1B, ZNG1E, ZNG1F, ZP3
Column: 41598_2020_59026_MOESM4_ESM.xlsx-CrossMaps_WGS01-Gene_name
Caption: more than 500 genes, including known disease genes and cancer driver genes (Supplementary Table **S3**)  Supplementary Table S3

Paper: PMC7005158
